Paper: PMC6562936
Source: Rummagene, which extracts columns of genes from supplementary tables. Genes are given as human symbols even where the study used another organism, and not in the table's order.

Column: genes-10-00329.nxml--Cytokines
Caption: The optimized primers with correctly sequenced upon amplification and their R2 values (Table 1; **Table 2**)  Linearity measurements from regression analysis, mean fold changes, and standard deviation (SD) values of cytokines produced in T. annulata-transformed (TaBCs), BW720c-treated transformed cells, and LPS-stimulated normal B cells (nBCs) and TaBCsnBC-LPSMean ± SDIL1AIL1BIL2IL4IL6IL8IL10IL12αIL12βIL16LTATGFB1TNFAIFNAIFNB
Genes (12): CXCL8, IFNB1, IL10, IL16, IL1A, IL1B, IL2, IL4, IL6, LTA, TGFB1, TNF
